Gene lists read by software from the paper's tables and supplementary files (Rummagene). Names were converted to human gene symbols, whatever the organism studied; row order is not kept.

Genes (30): AGT, APP, CASP3, CCL2, CYBA, EDN1, FN1, FOS, GSK3B, ICAM1, IL1B, IL4, IL6, ITGAM, MAPK1, MAPK3, MMP3, MMP9, MPO, NOS1, NOS2, PTGS2, RELA, SOD2, STAT1, TGFB1, THBS1, TIMP1, TNF, XBP1
Column: 41598_2018_Article_37357.nxml--Gene
Caption: A total of 1**2**  The top 10 proteins associated with spinal cord injury (SCI) from Comparative Toxicogenomics Database (CTD), and genes associated with SCI (GAS30)TNFFOSIL6PTGS2TGFB1ICAM1MMP9STAT1AGTEDN1

Genes (10): AGT, EDN1, FOS, ICAM1, IL6, MMP9, PTGS2, STAT1, TGFB1, TNF
Column: 41598_2018_Article_37357.nxml--Node

Paper: PMC6354014
